Source: Rummagene, which extracts columns of genes from supplementary tables. Genes are given as human symbols even where the study used another organism, and not in the table's order.

Genes (6): BIRC5, DDIT4, MTOR, TSC1, TSC2, VHL
Column: CSTT-8-210.nxml--Unnamed_0

Paper: PMC4141323
